Paper: PMC9172632
Gene lists read by software from the paper's tables and supplementary files (Rummagene). Names were converted to human gene symbols, whatever the organism studied; row order is not kept.

Column: pnas.2107006119.sd01.xlsx-Gene_sets_for_zscores-MITF_targets_Cheli_et_al_2009_Human
Genes (32): ACP5, APEX1, BCL2, BEST1, CADM1, CDH1, CDK2, CDKN1A, CDKN2A, CLCN7, DCT, GPNMB, GPR143, GZMB, HIF1A, HPS4, KIT, LYST, MET, NGFR, OSTM1, PMEL, PRKCB, SERPINE1, SLC24A5, SLC45A2, SNAI2, TBX2, TPH1, TRPM1, TYR, TYRP1
